Paper: PMC7709450
Gene lists read by software from the paper's tables and supplementary files (Rummagene). Names were converted to human gene symbols, whatever the organism studied; row order is not kept.

Column: 12885_2020_Article_7688.nxml--Gene
Caption: A prognostic model of 6-mRNA was set up through LASSO regression analysis (Table **2**)  6 mRNAs screened out by LASSO regression analysisANLNFOXM1GUCY2CIGF2BP3MAPK8IP2PRC1
Genes (6): ANLN IGF2BP3 MAPK8IP2 FOXM1 GUCY2C PRC1
